Paper: PMC9966419
Gene lists read by software from the paper's tables and supplementary files (Rummagene). Names were converted to human gene symbols, whatever the organism studied; row order is not kept.

Column: ijms-24-03754.nxml--Gene_Location
Genes (23): ABCA7, BIN1, CASS4, CD2AP, CD33, CLU, COBL, CR1, DSG2, EPHA1, FERMT2, INPP5D, INSR, MAPT, MS4A6A, PICALM, PLD3, PTK2B, SLC10A2, SORL1, TOMM40, TREM2, UNC5C
